Paper: PMC8959647
Gene lists read by software from the paper's tables and supplementary files (Rummagene). Names were converted to human gene symbols, whatever the organism studied; row order is not kept.

Column: Table_1.xlsx-S_Table_1-Unnamed_4
Caption: DMPs met these stringent selection criteria (635 hypo- and 713 hypermethylated; Figure 4A and **Supplementary Table S1**)  Click here for additional data file
Genes (802): AAK1 AASDHPPT ABCB1 ABLIM1 ABLIM2 ABR ACOT1 ACSL5 ACSM4 ACTR3 ADAM11 ADAM29 ADAM32 ADAMTS20 ADAMTS9 ADAP2 ADARB2 ADAT2 ADCK2 ADCY3 ADCY8 ADGRB2 ADI1 ADRB3 AFAP1 AFAP1L2 AGAP1 AGBL1 AGO2 AGPAT3 AGPAT4 AGR2 AK5 AKAP7 ALDH1A2 ALDH1A3 ALOX5AP AMN1 ANKRD11 ANKRD45 ANKRD54 ANKRD6 ANTXR2 AP2A2 AQP8 ARHGAP31 ARHGAP32 ARHGEF4 ARID3C ARL14EP ARPP19 ASGR1 ASIC2 ATM ATP13A5 ATP5ME ATP8A2 ATXN1 ATXN2L AUTS2 AXL BACH2 BAHD1 BARHL2 BCL2A1 BEND6 BHLHE41 BIN3 BIRC6 BMP5 BMPR1A BNIP5 BRCA1 BRINP1 BTNL2 C10orf53 C12orf42 C12orf76 C1QL2 C1orf21 C21orf91 CACHD1 CACNA1D CACNA1E CACNA2D2 CACNB2 CADPS CALB2 CALD1 CAMK4 CAMTA1 CARM1 CBFA2T3 CCDC112 CCDC170 CCDC175 CCDC177 CCDC57 CCL20 CCN1 CCN5 CCR2 CCR5 CCSER1 CD300E CD58 CD7 CDH13 CDH2 CDH22 CDH3 CDH8 CDK14 CDKL1 CECR2 CELF2 CELF4 CELSR3 CEP15 CEP20 CEP41 CEP83 CES5A CFAP74 CHGA CHKA CHLSN CLCN7 CLEC10A CLSTN1 CLSTN2 CNNM1 CNTN1 COG7 COL18A1 COL19A1 COL22A1 COL4A2 COPG1 COX19 CPEB4 CPNE4 CRAMP1 CRISP2 CRNKL1 CRY2 CSGALNACT1 CSMD2 CTNNA2 CUL1 CUX2 CWH43 CXADR CXCL6 CYP24A1 CYP2E1 CYTH2 CYTH3 DAPK2 DCDC2C DCPS DDC DEFB118 DEFB119 DGCR6 DHRS1 DHRS7C DIP2A DIP2C DIRAS3 DLG2 DLGAP2 DLX1 DNAH10 DNAH2 DNAH3 DNAH5 DNAJB13 DNAJC6 DNER DNMT3L DOCK2 DOCK8 DPP10 DRD5 DRGX DSCAM DSCC1 DST DTNA DTX1 DYM DYRK1A EBF2 EFHB EGFLAM EGR2 EHF EHMT1 EIF4E ELAVL1 ELAVL4 ENOX1 ENTPD8 ENTREP2 EOMES EPDR1 EPHA10 ERBB4 ERGIC1 ESR2 ETS1 EXOSC9 EYA4 F13A1 FAM169A FAM184B FAM193A FAM219B FAM222B FAM47E FBXO10 FCRL5 FERD3L FLT1 FMN2 FOXA1 FOXB2 FOXD3 FOXO1 FOXP1 FPGT-TNNI3K FRMD5 FSIP2 FSTL5 FUBP3 FUT9 GABBR1 GABRA1 GABRA5 GAD2 GALNT17 GALNT2 GALNT9 GATA4 GBP4 GCM2 GDF6 GFOD1 GFRA1 GIMAP1-GIMAP5 GIMAP6 GJA3 GLYAT GMDS GMNC GMPR GNA12 GNG7 GORASP2 GPC5 GPM6A GPR108 GPR149 GPR39 GPR6 GPX5 GRAMD2B GREM2 GRHL2 GRIA2 GRIA4 GRID1 GRIK2 GRIK3 GRIN2A GRK2 GRM6 GRP GSC GSTO2 GTF3C6 GZMA H2AJ H4C16 HAND2 HAS1 HBA2 HDAC4 HEATR5B HEPHL1 HHLA1 HHLA2 HK1 HK2 HLA-DRB1 HLF HMX2 HNF1B HORMAD2 HOXA10 HOXA13 HOXA2 HOXA3 HOXA9 HOXC11 HOXD10 HOXD11 HOXD12 HPS1 HS3ST4 HSPA4 HSPB9 HTR1B IFT70A IFT74 IKZF3 IKZF4 IL12RB2 IL17D IL34 IL7 INAVA ING4 INO80 INSL3 INSM1 INSYN2B IQCK IRF2 IRX6 ISL2 ITGAE ITGB2 ITGB3 ITK ITPR1 ITPR2 IVL IZUMO1 JAM3 JAZF1 JPH3 JRK KCNA5 KCNB1 KCNC3 KCND2 KCNH8 KCNK10 KCNK12 KCNK3 KCNMB3 KCNU1 KIAA1549 KIF26B KIF5C KLB KLK9 KREMEN2 KRTAP10-6 KRTAP20-2 KSR2 L1TD1 LGSN LHFPL3 LHX8 LILRB2 LMO3 LMO7 LONP2 LPGAT1 LPP LRFN2 LRRC4C LRRC74A LTBP1 LVRN LY75 LYLDT1 LYPD5 MACROD1 MAD1L1 MAD2L2 MAGI1 MAML1 MANEAL MAP3K3 MAP4 MAPK15 MAPKAP1 MAX MCEMP1 MCHR2 MECOM MEGF11 MEIS1 MINK1 MKS1 MRPL3 MRTFB MTUS2 MUC5B MUC7 MX1 MYH2 MYH7B MYO16 MYO18B MYO1B MYO3B MYO5B NABP1 NALF1 NCK2 NCOR2 NEIL3 NELFE NELL1 NEURL4 NEUROD1 NEUROD4 NEUROD6 NIBAN3 NISCH NKAIN1 NKX6-3 NLRP10 NOTCH4 NPAS3 NPAS4 NPFFR1 NPY NR1H4 NR2E1 NRG1 NRXN2 NRXN3 NSD3 NSMCE3 NTM NTSR2 NUAK1 NUDT4 NXF1 OASL OC90 ODAPH ONECUT2 OR1E2 OR1L4 OR2AG1 OR2H1 OR2T6 OR2W1 OR4C6 OR4K1 OR51B5 OR5A1 OR5B12 OR5P3 OR9Q1 OSR2 OTP OVCH2 OXSR1 P3H1 P4HA3 PAPPA2 PAQR9 PARD3B PARD6G PARP15 PATE3 PAX1 PAX3 PAX6 PAX7 PBX3 PC PCCA PCDH10 PCDH8 PCDHB12 PCDHB13 PCDHB15 PCDHB16 PCDHB3 PCDHB6 PCDHGA10 PCDHGA11 PCDHGA12 PCDHGA2 PCDHGA4 PCDHGA7 PCDHGB7 PCGF3 PDE11A PDE4B PDE7B PDE9A PDLIM1 PDS5B PENK PF4 PGBD5 PGBDF PGLYRP2 PHACTR1 PHF10 PHF23 PHLDB1 PHLDB2 PIK3CD PIP4K2A PITPNA PITPNM2 PKHD1 PKIB PKP2 PLAUR PLCXD3 PLPP4 PLPPR4 POU3F3 PPARG PPIE PPP1R1C PPP1R21 PPTC7 PRDM16 PRDM6 PRDM8 PRKAR1A PRKAR1B PRKCQ PRKCZ PRKD3 PRKG1 PROSER3 PRR15L PRR23A PRR23C PRRC2B PRSS22 PSTPIP1 PTGS1 PTP4A1 PTPN4 PTPRE PTPRN PTPRN2 PTPRO PUM1 PVR PWWP2B RAB11FIP3 RAB37 RAB3C RAB3IL1 RAB8A RABGAP1L RAD51AP2 RAD54L2 RADIL RALYL RANBP3 RASA3 RASD2 RBFOX1 RBFOX3 RBM19 RBM20 RBM33 RBM46 RBPJ RBPJL RCVRN RERE RFPL2 RFX3 RGL1 RGS12 RGS20 RGS7 RIMS2 RIMS4 RIPK3 RNF207 RNF223 RNF34 RNGTT ROBO2 RPGRIP1L RPH3A RPL36AL RRM2B RSRC2 RTBDN RTEL1 RTKN RTN2 RUNDC3B RXFP3 RYR2 SAPCD1 SATB1 SCAND3 SCARA5 SCFD2 SCG3 SCGB1D2 SCML4 SCNN1B SCOC SDCCAG8 SDHAF1 SDK1 SEMA6D SERTM1 SESN1 SETD1A SFRP1 SFSWAP SGCZ SHANK1 SHANK2 SIGLEC10 SIGLEC6 SIK3 SIM1 SIM2 SIRT5 SIX3 SIX6 SKI SLC16A12 SLC25A2 SLC35A1 SLC35F3 SLC38A10 SLC39A9 SLC45A4 SLC4A1 SLC6A15 SLC6A17 SLC6A20 SLC6A3 SLC6A5 SLC9A2 SLFN12L SLIRP SLITRK1 SLITRK5 SMC4 SMIM17 SMIM31 SNAP91 SND1 SNRPN SNTB1 SNX2 SNX20 SORBS2 SORCS2 SORCS3 SOX8 SPAG6 SPAG9 SPC25 SPHKAP SPIRE1 SPNS1 SPOCK1 SPTB SRD5A2 SRGAP1 SRI SRP14 SSBP3 SSH2 ST18 ST6GALNAC5 ST8SIA3 STAP2 STK32B SULT2A1 SUMF1 SUN3 SVOPL SYBU SYCP1 SYK SYNDIG1L SYNJ2 SYPL1 SYTL2 TAB2 TACR1 TACSTD2 TAF3 TAGAP TBC1D14 TBC1D21 TBC1D32 TBR1 TCF21 TCF7 TEKTL1 TENM4 TERT TET2 TFAP2D THADA THBS3 THSD4 TIAM1 TKT TLX3 TMEM132B TMEM161A TMEM232 TMEM242 TMEM26 TMEM38B TMOD2 TMPRSS11F TNC TNFRSF10D TNFRSF9 TNS1 TOM1 TOX TPM2 TRAF3 TRAPPC12 TRDN TRIM13 TRIM31 TRIM33 TRIM55 TRIM58 TRNT1 TRPM8 TRPV5 TSHZ2 TSNARE1 TSPAN18 TSPAN2 TTBK2 TTC39B TTLL10 TUBB TUBGCP2 UBALD2 UMOD UNC45B UNC5C UNC5D UNK USH2A USP44 USP6NL VEGFC VPREB1 VSX1 VWA3B WDR25 WDR49 WDR72 WNT16 WNT7A WTAP WWOX XXYLT1 XYLT1 YOD1 YTHDF1 ZC3H7A ZCCHC14 ZDHHC1 ZFP42 ZMAT4 ZNF175 ZNF177 ZNF248 ZNF251 ZNF423 ZNF497 ZNF521 ZNF577 ZNF578 ZNF624 ZNF688 ZNF718 ZNF772 ZNF787 ZNF79 ZNF83 ZNF844 ZNRF2 ZSWIM5
